Paper: PMC12797436
Gene lists read by software from the paper's tables and supplementary files (Rummagene). Names were converted to human gene symbols, whatever the organism studied; row order is not kept.

Column: 12915_2025_2485_MOESM2_ESM.xlsx-E_Human_Orth_OMIM_Phenotypes-Human_Gene_Symbol
Genes (2431): AASDH, ABCC8, ABCC9, ABCG1, ABCG2, ABCG4, ABCG5, ABCG8, ABL1, ABL2, ACAD8, ACAD9, ACADVL, ACAN, ACAP1, ACAP2, ACAP3, ACHE, ACOT9, ACR, ACSBG1, ACSBG2, ACSL1, ACVR1, ACVR1B, ACVR1C, ACVR2A, ACVR2B, ACVRL1, ADAM10, ADAM18, ADAM2, ADAM21, ADAM23, ADAM28, ADAM29, ADAM30, ADAM32, ADAM7, ADAMDEC1, ADAMTS1, ADAMTS10, ADAMTS12, ADAMTS13, ADAMTS14, ADAMTS15, ADAMTS16, ADAMTS17, ADAMTS18, ADAMTS19, ADAMTS2, ADAMTS20, ADAMTS3, ADAMTS4, ADAMTS5, ADAMTS6, ADAMTS7, ADAMTS8, ADAMTS9, ADAMTSL4, ADAP1, ADCY1, ADCY2, ADCY3, ADCY4, ADCY5, ADCY6, ADCY7, ADCY8, ADCYAP1R1, ADRB1, ADRB2, ADRB3, ADRM1, AEBP2, AEN, AFF1, AFF2, AFF3, AFF4, AFG2B, AFTPH, AGA, AGAP1, AGAP2, AGAP3, AGAP4, AGAP5, AGAP6, AGAP9, AGPAT1, AGPAT2, AGXT, AKTIP, ALDH3A1, ALDH3A2, ALDH3B1, ALDH3B2, ALYREF, AMHR2, AMY1A, AMY1B, AMY1C, AMY2A, AMY2B, ANK1, ANK2, ANK3, ANKFN1, ANKRD28, ANKRD29, ANKRD44, ANKRD52, ANO1, ANO10, ANO2, ANO3, ANO4, ANO5, ANO6, ANO7, ANO8, ANO9, ANPEP, ANXA1, ANXA10, ANXA11, ANXA13, ANXA2, ANXA3, ANXA4, ANXA5, ANXA6, ANXA7, ANXA8, ANXA8L1, ANXA9, APBA1, APBA2, APBA3, APLP1, APLP2, APP, AQR, ARAF, ARFGAP1, ARFGAP2, ARFGAP3, ARFGEF1, ARFGEF2, ARFRP1, ARHGAP39, ARHGEF10, ARHGEF10L, ARHGEF16, ARHGEF17, ARHGEF18, ARHGEF3, ARHGEF4, ARHGEF9, ARID2, ARID3A, ARID3B, ARID3C, ARID4A, ARID4B, ARID5A, ARID5B, ARSB, ARSF, ARSG, ARSI, ARSJ, ASAP1, ASAP2, ASAP3, ASIC1, ASIC2, ASIC3, ASIC4, ASIC5, ASZ1, ATAD1, ATF2, ATF7, ATG2A, ATG2B, ATOH1, ATOH7, ATP1B1, ATP1B2, ATP1B3, ATP1B4, ATP4B, ATP5F1A, ATP5F1B, ATP5F1E, ATP5ME, ATP5PD, ATP6V0E1, ATP6V0E2, AVIL, AVPR1B, AWAT1, AWAT2, AXIN1, AXIN2, AZU1, B3GLCT, BAG3, BAG4, BAG5, BAHCC1, BAHD1, BAIAP2, BAIAP2L1, BAIAP2L2, BAIAP3, BANK1, BARHL2, BARX2, BCAN, BCL11A, BCL11B, BDH1, BET1, BET1L, BHLHE40, BHLHE41, BIRC5, BIRC6, BLK, BMP3, BMP7, BMPER, BMPR1A, BMPR1B, BMPR2, BMX, BOC, BPGM, BRAF, BRD7, BRD8, BRD9, BRS3, BRSK1, BRSK2, BTBD18, BTF3, BTF3L4, BTK, BUB1B-PAK6, C1GALT1, C1GALT1C1, C1GALT1C1L, C5orf63, CA1, CA10, CA11, CA12, CA13, CA14, CA2, CA3, CA4, CA5A, CA5B, CA6, CA7, CA8, CA9, CACNA1A, CACNA1B, CACNA1C, CACNA1D, CACNA1E, CACNA1F, CACNA1G, CACNA1H, CACNA1I, CACNA1S, CACNB1, CACNB2, CACNB3, CACNB4, CAD, CADM1, CADM3, CADPS, CADPS2, CALCR, CALCRL, CALM1, CALM2, CALM3, CALML3, CALML5, CALML6, CAMK1, CAMK1D, CAMK1G, CAMK2A, CAMK2B, CAMK2D, CAMK2G, CAMK4, CAMKV, CAMSAP1, CAMSAP2, CAMSAP3, CAP1, CAP2, CAPG, CARM1, CARMIL1, CARMIL2, CARMIL3, CASP1, CASP14, CASP2, CASP3, CASP4, CASP5, CASP6, CASP7, CASP8, CASP9, CCDC141, CCNH, CCNK, CCNL1, CCNL2, CCNT1, CCNT2, CCT2, CCT3, CCT4, CCT5, CCT6A, CCT6B, CCT7, CD151, CD209, CD36, CD37, CD53, CD63, CD81, CD82, CDADC1, CDH1, CDH10, CDH11, CDH12, CDH15, CDH18, CDH19, CDH2, CDH20, CDH22, CDH24, CDH4, CDH5, CDH6, CDH7, CDH8, CDH9, CDIP1, CDK2AP1, CDK2AP2, CEL, CELA3A, CELF1, CELF2, CELF3, CELF4, CELF5, CELF6, CEP135, CEPT1, CES1, CES2, CES3, CES4A, CES5A, CFLAR, CGAS, CHAC1, CHAC2, CHAT, CHD3, CHD4, CHD5, CHI3L1, CHI3L2, CHIA, CHIT1, CHL1, CHPT1, CHRFAM7A, CHRM3, CHRNA1, CHRNA10, CHRNA2, CHRNA3, CHRNA4, CHRNA5, CHRNA6, CHRNA7, CHRNA9, CHRNB2, CHRNB3, CHRNB4, CHRND, CIAO2A, CIAO2B, CISH, CKB, CKM, CKMT1A, CKMT1B, CKMT2, CLCN1, CLCN2, CLCN3, CLCN4, CLCN5, CLCN6, CLCN7, CLCNKA, CLCNKB, CLEC17A, CLEC18A, CLEC18B, CLEC18C, CLEC4A, CLEC4C, CLEC4D, CLEC4E, CLEC4F, CLEC4G, CLEC4M, CLEC6A, CLIP1, CLIP2, CLIP3, CLK3, CLMN, CLXN, CMC1, CNGA1, CNGA2, CNGA3, CNGA4, CNGB1, CNGB3, CNN1, CNN2, CNN3, CNTN1, CNTN2, CNTN3, CNTN4, CNTN5, CNTN6, CNTNAP1, CNTNAP2, CNTNAP3, CNTNAP3B, CNTNAP4, CNTNAP5, COL15A1, COL18A1, CORIN, COX18, COX6A1, COX6A2, COX7C, CP, CPA1, CPA2, CPA3, CPA4, CPA5, CPA6, CPB1, CPB2, CPO, CPS1, CRAT, CREB5, CRHR1, CRHR2, CRISP1, CRISP2, CRISP3, CRISPLD1, CRISPLD2, CRTC1, CRTC2, CRTC3, CSAD, CSK, CSNK1A1L, CSNK1D, CSNK1G1, CSNK1G2, CTBS, CTRB1, CTRB2, CTRL, CTSB, CTSC, CTSF, CTSH, CTSK, CTSL, CTSO, CTSS, CTSV, CTSZ, CTTN, CYB561, CYB561A3, CYBRD1, CYP11A1, CYP11B1, CYP11B2, CYP19A1, CYP24A1, CYP27A1, CYP27B1, CYP27C1, CYP3A4, CYP3A43, CYP3A5, CYP3A7, CYP3A7-CYP3A51P, CYP46A1, CYP4A11, CYP4A22, CYP4B1, CYP4F11, CYP4F12, CYP4F2, CYP4F22, CYP4F3, CYP4F8, CYP4V2, CYP4X1, CYP4Z1, CYTH2, CYTH3, CYTH4, DAAM1, DAAM2, DAZAP1, DBH, DBNDD2, DBP, DCHS1, DCST2, DCSTAMP, DCTD, DCTN1, DDB1, DDX19A, DDX19B, DDX25, DDX27, DEGS1, DEGS2, DERL1, DERL2, DERL3, DGAT2, DGAT2L6, DGKA, DGKB, DGKE, DGKG, DGKI, DHRS11, DHRS13, DHRS3, DHRS9, DHRSX, DHX15, DHX16, DHX32, DHX33, DHX35, DHX36, DHX37, DHX38, DHX40, DHX8, DIAPH1, DIAPH2, DIAPH3, DIMT1, DLGAP1, DLGAP3, DLGAP4, DLGAP5, DMD, DMRT3, DMRTA1, DMRTA2, DMRTB1, DMRTC2, DNAAF10, DNAH1, DNAH10, DNAH11, DNAH12, DNAH17, DNAH2, DNAH3, DNAH5, DNAH6, DNAH7, DNAH8, DNAH9, DNAI1, DNAI2, DNAI3, DPEP1, DPEP2, DPEP3, DPF1, DPF2, DPF3, DPM2, DPP10, DPP4, DPP6, DQX1, DRC7, DRP2, DSC1, DSCAM, DSCAML1, DTNA, DTNB, DTNBP1, DUS1L, DUS2, DUS4L, DUT, DYNC1H1, DYNC2I2, DYRK1A, DYRK1B, DYRK2, DYRK3, DYRK4, EBF1, EBF2, EBF3, EBF4, EBNA1BP2, ECE1, ECE2, ECEL1, EED, EEF1A1, EEF1A2, EEF1AKMT1, EEF1AKMT4-ECE2, EEF1E1, EGFR, EGR1, EGR2, EGR3, EHD1, EHD2, EHD3, EHD4, EIF2D, EIF4A1, EIF4A2, EIF4A3, ELF1, ELF2, ELF4, ELMO1, ELMO2, ELMO3, ELOVL1, ELOVL2, ELOVL3, ELOVL4, ELOVL5, ELOVL6, ELOVL7, EML1, EML2, EML3, EML4, EN1, EN2, ENC1, ENKD1, ENPEP, EOMES, EPAS1, EPC1, EPC2, EPS8, EPS8L1, EPS8L2, EPS8L3, EPX, ERAP1, ERAP2, ERBB2, ERBB3, ERBB4, ERBIN, ERP27, EXD1, EXT1, EXT2, EXTL1, EXTL3, EYA1, EYA2, EYA3, EYA4, EZR, F10, F11, FA2H, FADS1, FADS2, FADS3, FAM135A, FAM135B, FAM13A, FAM13B, FAM13C, FAM234A, FAM234B, FAM89A, FAM89B, FAP, FAR1, FAR2, FASN, FAT4, FBL, FBLIM1, FBLL1, FBLN5, FBN1, FBN2, FBN3, FBXL13, FBXL14, FBXL16, FCER2, FCGBP, FCHSD1, FCHSD2, FGFR1, FGFR1OP2, FGFR2, FGFR3, FGFR4, FGR, FHDC1, FHL1, FHL2, FHL3, FHL5, FIGN, FIGNL1, FIGNL2, FKBP10, FKBP11, FKBP14, FKBP1B, FKBP2, FKBP5, FKBP7, FKBP9, FLNA, FLNB, FLNC, FLT3, FMN1, FMN2, FMNL1, FMNL2, FMNL3, FNBP1, FNBP1L, FNDC3A, FNDC3B, FNIP1, FNIP2, FOS, FOSB, FOSL1, FOSL2, FOXB1, FOXB2, FOXC1, FOXC2, FOXD1, FOXD2, FOXD3, FOXD4, FOXD4L1, FOXD4L3, FOXD4L4, FOXD4L5, FOXD4L6, FOXE1, FOXE3, FOXF1, FOXG1, FOXH1, FOXI1, FOXI2, FOXI3, FOXJ1, FOXJ2, FOXJ3, FOXK1, FOXK2, FOXL1, FOXL2, FOXL3, FOXM1, FOXN2, FOXO1, FOXO3, FOXO4, FOXO6, FOXQ1, FOXR1, FOXS1, FRAS1, FRK, FRZB, FST, FSTL3, FURIN, FYN, FYRD1, FZD1, FZD10, FZD2, FZD3, FZD4, FZD5, FZD6, FZD7, FZD8, FZD9, GABRA1, GABRA3, GABRA4, GABRA5, GABRA6, GABRB1, GABRB2, GABRB3, GABRD, GABRE, GABRG1, GABRG2, GABRG3, GABRP, GABRQ, GABRR1, GABRR2, GABRR3, GAD1, GAD2, GADL1, GALNT1, GALNT10, GALNT11, GALNT12, GALNT13, GALNT14, GALNT15, GALNT16, GALNT17, GALNT2, GALNT3, GALNT4, GALNT5, GALNT6, GALNT7, GALNT9, GALNTL5, GALNTL6, GARNL3, GBF1, GBX1, GBX2, GCGR, GCN1, GDF10, GDF11, GEMIN2, GHRHR, GHSR, GIPR, GLA, GLB1, GLB1L, GLB1L2, GLB1L3, GLDC, GLIPR1, GLIPR1L1, GLIPR1L2, GLP1R, GLRA1, GLRA2, GLRA3, GLRB, GLS, GLS2, GMNN, GNA11, GNA12, GNA13, GNA14, GNA15, GNAI1, GNAI2, GNAI3, GNAL, GNAO1, GNAQ, GNAS, GNAT1, GNAT2, GNAT3, GNAZ, GNG13, GOLGA2, GOLGA6A, GOLGA6B, GOLGA6C, GOLGA6D, GOLGA8A, GOLGA8B, GOLGA8F, GOLGA8G, GOLGA8H, GOLGA8J, GOLGA8K, GOLGA8M, GOLGA8N, GOLGA8O, GOLGA8Q, GOLGA8R, GOLGA8S, GOLGA8T, GOT1, GOT1L1, GOT2, GPATCH4, GPC1, GPC2, GPC4, GPC6, GPD1, GPD1L, GPR151, GPR158, GPR179, GRB2, GRIA1, GRIA2, GRIA3, GRIA4, GRID1, GRID2, GRID2IP, GRIK1, GRIK2, GRIK3, GRIK4, GRIK5, GRIN2B, GRIN2C, GRIN3A, GRIN3B, GRPR, GRXCR1, GRXCR2, GSC, GSC2, GSK3A, GSK3B, GSN, GSPT1, GSPT2, GSTA1, GSTA2, GSTA3, GSTA4, GSTA5, GSTM1, GSTM2, GSTM3, GSTM4, GSTM5, GSTP1, GSX1, GSX2, GTSF1, GTSF1L, GUCA1A, GUCA1B, GUCA1C, GUCY1A1, GUCY1A2, GUCY1B1, GUCY2C, GUCY2D, GUCY2F, HABP4, HACE1, HAX1, HBS1L, HCK, HCLS1, HCRTR1, HCRTR2, HECA, HECW1, HECW2, HELT, HEMK1, HEMK2, HEPH, HEPHL1, HERC2, HERC5, HES1, HES2, HES3, HES4, HES5, HES6, HES7, HEY1, HEY2, HEYL, HIF1A, HIF3A, HIGD1A, HIGD1B, HIGD1C, HIGD2A, HIGD2B, HIPK1, HIPK2, HIPK3, HIVEP1, HIVEP2, HIVEP3, HLF, HMG20A, HMG20B, HMGB1, HMGB2, HMGB3, HMGB4, HMSD, HMX1, HMX2, HMX3, HNRNPAB, HNRNPK, HOXA2, HOXA3, HOXA4, HOXA5, HOXA6, HOXA7, HOXA9, HOXB1, HOXB2, HOXB4, HOXB5, HOXB6, HOXB7, HOXB8, HOXB9, HOXC4, HOXC5, HOXC6, HOXC8, HOXC9, HOXD1, HOXD11, HOXD3, HOXD4, HOXD8, HOXD9, HPCA, HPCAL1, HPCAL4, HPGDS, HPN, HPSE, HPSE2, HRH2, HS3ST2, HS3ST3A1, HS3ST3B1, HS3ST4, HS3ST6, HS6ST1, HS6ST2, HS6ST3, HSD11B2, HSD17B11, HSD17B13, HSD17B2, HSD17B6, HTR2A, HTR2B, HTR2C, HTR4, IGDCC3, IGF2BP3, IGF2R, IGFALS, IGLON5, IGSF9, IGSF9B, IL16, IMPA1, IMPA2, INF2, ING1, ING2, ING3, ING4, ING5, INHA, INHBA, INHBB, INHBC, INHBE, INIP, INPP5B, INPP5E, INPP5K, INSC, INTS1, INTS12, IQSEC1, IQSEC2, IQSEC3, IRX1, IRX2, IRX3, IRX4, IRX5, IRX6, ISG20, ISG20L2, ITK, ITSN1, ITSN2, IVD, IVNS1ABP, JARID2, JPH1, JPH2, JPH3, JPH4, KBTBD12, KBTBD2, KBTBD3, KBTBD8, KCNA1, KCNA10, KCNA2, KCNA3, KCNA4, KCNA5, KCNA6, KCNA7, KCNB1, KCNB2, KCNC1, KCNC2, KCNC3, KCNC4, KCND1, KCND2, KCND3, KCNF1, KCNG1, KCNG2, KCNG3, KCNG4, KCNIP1, KCNIP2, KCNIP3, KCNIP4, KCNK1, KCNK10, KCNK15, KCNK16, KCNK17, KCNK18, KCNK2, KCNK3, KCNK4, KCNK5, KCNK6, KCNK7, KCNK9, KCNQ1, KCNQ2, KCNQ3, KCNQ4, KCNQ5, KCNS1, KCNS2, KCNS3, KCNT1, KCNT2, KCNU1, KCNV1, KCNV2, KCP, KDM4B, KDM5A, KDM5B, KDM5C, KDM5D, KEAP1, KEL, KIAA2013, KIDINS220, KIF13A, KIF13B, KIF14, KIF16B, KIF1A, KIF1B, KIF1C, KIRREL1, KIRREL2, KIRREL3, KLHL1, KLHL10, KLHL12, KLHL14, KLHL15, KLHL17, KLHL18, KLHL2, KLHL20, KLHL21, KLHL22, KLHL23, KLHL24, KLHL25, KLHL26, KLHL27, KLHL28, KLHL29, KLHL3, KLHL30, KLHL31, KLHL34, KLHL35, KLHL36, KLHL4, KLHL40, KLHL41, KLHL5, KLHL6, KLHL7, KLHL8, KLHL9, KLK14, KLK3, KLK4, KLK5, KLKB1, KMT2E, KNTC1, KY, L1CAM, LAMA1, LAMA5, LAMC1, LAMC2, LAMC3, LARP4, LARP4B, LBX1, LBX2, LCK, LDB3, LDLR, LEFTY1, LEFTY2, LHX1, LHX2, LHX5, LHX6, LHX8, LHX9, LIMD1, LIMS1, LIMS2, LIN28A, LIN28B, LIN54, LINC02210-CRHR1, LIPA, LIPC, LIPF, LIPG, LIPH, LIPI, LIPJ, LIPK, LIPM, LIPN, LITAF, LITAFD, LLGL1, LLGL2, LMCD1, LMNA, LMNB1, LMNB2, LNPEP, LOC102724159, LPCAT3, LPL, LPO, LPXN, LRP1, LRP1B, LRP2, LRP4, LRP5, LRP6, LRP8, LRRC1, LRRC10B, LRRC24, LRRC47, LSAMP, LSM6, LTBP1, LTBP2, LTBP3, LTBP4, LVRN, LYN, MAB21L3, MAN2A1, MAN2A2, MAN2B1, MAN2B2, MAP2, MAP4, MAP4K1, MAP4K2, MAP4K3, MAP4K5, MAPK8IP3, MAPT, MARF1, MATK, MATN2, MAX, MB21D2, MBD5, MBD6, MBOAT1, MBOAT2, MBOAT4, MBOAT7, MCF2, MCF2L, MCF2L2, MCIDAS, MCM2, MCM4, MCM5, MCM6, MCM7, MCM8, MCM9, MDGA2, ME1, ME2, ME3, MEOX1, MEOX2, METTL5, MGA, MGAT4A, MGAT4B, MGAT4C, MGAT4D, MIMS2, MINDY3, MINDY4, MIXL1, MME, MMEL1, MNX1, MOGAT1, MOGAT2, MOGAT3, MOXD1, MPO, MPV17, MPV17L, MPV17L2, MRPL14, MRPL55, MRPS35, MSI1, MSI2, MSN, MSRB1, MSRB2, MSRB3, MSTN, MSX1, MSX2, MTCL1, MTCL2, MTCL3, MTUS1, MTUS2, MUC6, MYH1, MYH10, MYH11, MYH13, MYH14, MYH15, MYH2, MYH3, MYH4, MYH6, MYH7, MYH7B, MYH8, MYH9, MYL1, MYL3, MYL4, MYL6, MYL6B, MYLK, MYO10, MYO15A, MYO15B, MYO18A, MYO18B, MYO19, MYO3B, MYO5A, MYO5B, MYO5C, MYO7A, MYO7B, NAA10, NAA11, NAGA, NALCN, NAPG, NAV1, NAV2, NAV3, NCALD, NCAM1, NCAM2, NCOA1, NCOA2, NCOA3, NCS1, NDST1, NDST2, NDST3, NDST4, NDUFS6, NECTIN3, NEDD4, NEDD4L, NEGR1, NET1, NETO1, NETO2, NEURL4, NEUROD1, NEUROD6, NF1, NF2, NFASC, NFKB1, NGDN, NGEF, NISCH, NKIRAS1, NKIRAS2, NKX2-1, NKX2-2, NKX2-3, NKX2-4, NKX2-5, NKX2-6, NKX2-8, NKX3-1, NKX3-2, NKX6-2, NLGN1, NLGN2, NLGN3, NLGN4X, NLGN4Y, NMBR, NMRK1, NMRK2, NODAL, NOP2, NOTUM, NPAS1, NPAS3, NPEPPS, NPFFR1, NPFFR2, NPHS1, NPHS2, NPR1, NPR2, NPR3, NPSR1, NPY1R, NPY2R, NPY4R, NPY4R2, NPY5R, NR2C2, NR2F1, NR4A1, NR4A2, NR4A3, NR5A1, NR5A2, NR6A1, NRCAM, NSUN5, NSUN7, NT5C2, NT5DC4, NT5E, NTM, NUBP1, NUBP2, NUBPL, NUP153, NUP155, NUP188, NWD1, OBSCN, OBSL1, OC90, OCA2, OCRL, OGT, OPCML, OPN1LW, OPN4, OSBPL10, OSBPL11, OSBPL5, OSBPL8, OSBPL9, OSR1, OSR2, OVCH1, OVGP1, OXA1L, P4HA1, P4HA2, P4HA3, P4HB, P4HTM, PABPC1, PABPC1L, PABPC1L2A, PABPC1L2B, PABPC3, PABPC4, PABPC4L, PABPC5, PAIP2, PAIP2B, PAK1, PAK2, PAK3, PAK4, PAK5, PAK6, PAPOLA, PAPOLB, PAPOLG, PAX3, PAX7, PCBP2, PCDH15, PCSK1, PCSK2, PCSK4, PCSK5, PCSK6, PCSK7, PCYT1A, PCYT1B, PDE10A, PDE11A, PDE1A, PDE1B, PDE1C, PDE2A, PDE4A, PDE4B, PDE4C, PDE4D, PDE5A, PDE6A, PDE6B, PDE6C, PDE7A, PDE7B, PDE8A, PDE8B, PDE9A, PDGFRA, PDGFRB, PDIA2, PDIA3, PDIA4, PDILT, PDLIM1, PDLIM2, PDLIM3, PDLIM4, PDLIM5, PDLIM7, PDX1, PDZD2, PFDN1, PGAM1, PGAM2, PGAM4, PHACTR1, PHACTR2, PHACTR3, PHACTR4, PHEX, PHF20, PHF20L1, PHKA1, PHKA2, PHKB, PHKG1, PI15, PI16, PIAS1, PIAS2, PIAS3, PIAS4, PIEZO1, PIEZO2, PIGC, PIK3AP1, PIK3R4, PKN1, PKN2, PKN3, PLA1A, PLA2G10, PLA2G1B, PLA2G2A, PLA2G2C, PLA2G2D, PLA2G2E, PLA2G2F, PLA2G3, PLA2G5, PLB1, PLCXD1, PLCXD2, PLCXD3, PLEKHG4, PLEKHG5, PLEKHG6, PLEKHH1, PLEKHH2, PNCK, PNLIP, PNLIPRP1, PNLIPRP2, PNLIPRP3, POLA2, POLDIP3, POLG, POLR2G, POU2F1, POU2F2, POU2F3, POU6F1, POU6F2, PPEF1, PPEF2, PPP1CB, PPP1R11, PPP1R12A, PPP1R12B, PPP1R12C, PPP1R3A, PPP1R3B, PPP1R3C, PPP1R3D, PPP1R3E, PPP1R3F, PPP1R3G, PPP1R9A, PPP1R9B, PPP4C, PREX1, PREX2, PRICKLE1, PRICKLE2, PRICKLE3, PRICKLE4, PRKAG1, PRKAG2, PRKAG3, PRKCA, PRKCB, PRKCD, PRKCE, PRKCG, PRKCH, PRKCQ, PRMT1, PRMT2, PRMT3, PRMT6, PRMT7, PRMT8, PRMT9, PROCA1, PRSS1, PRSS2, PRSS21, PRSS22, PRSS27, PRSS3, PRSS33, PRSS36, PRSS56, PRTN3, PSD2, PSD3, PSD4, PSENEN, PSKH1, PSMA1, PSMA3, PSMA4, PSMA5, PSMA6, PSMA7, PSMA8, PSMB2, PTH2R, PTK2, PTK2B, PTK6, PTPN1, PTPN11, PTPN2, PTPN6, PTPRD, PTPRE, PTPRF, PTPRG, PTPRN, PTPRN2, PTPRS, PTPRZ1, PVR, PWP2, PXDN, PXDNL, PXMP2, PXN, R3HDML, RAB10, RAB13, RAB26, RAB37, RAB8A, RAB8B, RAE1, RAF1, RAP1GAP, RAP1GAP2, RAPGEF3, RAPGEF4, RAPGEF5, RAPGEFL1, RASSF10, RASSF9, RBBP4, RBBP7, RBFOX1, RBFOX2, RBFOX3, RBKS, RBM24, RCBTB2, RCCD1, RCVRN, RDH10, RDH11, RDH12, RDH13, RDH14, RDH16, RDH5, RDH8, RDX, REG4, REXO4, RHAG, RHBDF1, RHBDF2, RHBDL1, RHBDL2, RHBDL3, RHBG, RHCE, RHCG, RHD, RHOXF1, RIMBP2, RIMBP3, RIMBP3B, RIMBP3C, RNASEK, RNF185, RNF5, ROBO1, ROBO2, ROBO3, ROBO4, ROM1, RPE, RPEL1, RPH3A, RPL7A, RPS15A, RRP7A, RUFY1, RUFY2, RUFY3, RUNDC3A, RUNDC3B, RUNX1, RUNX2, RUNX3, RYK, SALL1, SALL2, SALL3, SALL4, SAMD11, SAMD14, SAMD5, SAMD7, SAMSN1, SANBR, SAP130, SARM1, SASH1, SASH3, SCAI, SCARB1, SCARB2, SCIN, SCN10A, SCN11A, SCN5A, SCN8A, SCNN1A, SCNN1B, SCNN1D, SCNN1G, SCRIB, SCRT1, SCRT2, SCTR, SCYL2, SDCCAG8, SDHA, SDR16C5, SDR9C7, SEC24A, SEC24B, SEC24C, SEC24D, SELENOI, SEMA3A, SEMA3B, SEMA3C, SEMA3D, SEMA3E, SEMA3F, SEMA3G, SEMA4A, SEMA4B, SEMA4C, SEMA4D, SEMA4F, SEMA4G, SEMA5A, SEMA5B, SEMA6A, SEMA6B, SEMA6C, SEMA6D, SEMA7A, SERBP1, SERPINA1, SERPINA11, SERPINA12, SERPINA2, SERPINA3, SERPINA4, SERPINA5, SERPINA6, SERPINA7, SERPINA9, SERPINB1, SERPINB10, SERPINB11, SERPINB12, SERPINB13, SERPINB2, SERPINB3, SERPINB4, SERPINB5, SERPINB6, SERPINB7, SERPINB8, SERPINB9, SERPINC1, SERPIND1, SERPINE1, SERPINE2, SERPINE3, SERPINF1, SERPINI1, SERPINI2, SETD5, SF3A2, SFRP1, SFRP2, SFRP4, SFRP5, SGPL1, SH2B1, SH2B2, SH2B3, SHOX, SHOX2, SIKE1, SIM1, SIM2, SIPA1, SIPA1L1, SIPA1L3, SIRT2, SIRT3, SIRT5, SIRT6, SIRT7, SLC18A1, SLC18A2, SLC18A3, SLC22A1, SLC22A10, SLC22A11, SLC22A12, SLC22A13, SLC22A14, SLC22A15, SLC22A16, SLC22A17, SLC22A2, SLC22A23, SLC22A24, SLC22A25, SLC22A3, SLC22A4, SLC22A5, SLC22A6, SLC22A7, SLC22A8, SLC22A9, SLC23A1, SLC23A2, SLC23A3, SLC25A10, SLC25A23, SLC25A24, SLC25A25, SLC25A3, SLC25A41, SLC25A46, SLC26A1, SLC26A11, SLC26A2, SLC26A3, SLC26A4, SLC26A5, SLC26A6, SLC26A7, SLC26A8, SLC26A9, SLC2A1, SLC2A11, SLC2A13, SLC2A14, SLC2A2, SLC2A3, SLC2A4, SLC2A4RG, SLC2A5, SLC2A6, SLC2A7, SLC2A8, SLC2A9, SLC30A10, SLC30A2, SLC30A3, SLC30A4, SLC30A8, SLC32A1, SLC35B4, SLC36A1, SLC36A2, SLC36A3, SLC36A4, SLC38A1, SLC38A10, SLC38A11, SLC38A2, SLC38A3, SLC38A4, SLC38A6, SLC38A7, SLC38A8, SLC6A1, SLC6A11, SLC6A12, SLC6A13, SLC6A14, SLC6A6, SLC6A8, SLCO1A2, SLCO1B1, SLCO1B3, SLCO1C1, SLCO2A1, SLCO2B1, SLCO3A1, SLITRK4, SLX9, SMARCA2, SMARCA4, SMC1A, SMC1B, SMC4, SMIM13, SMO, SMPD1, SMPDL3A, SMPDL3B, SMURF1, SMURF2, SNAI1, SNAP23, SNAP25, SNAPIN, SNW1, SNX29, SOCS1, SOCS2, SOCS3, SOCS4, SOCS5, SOCS6, SOD2, SOWAHA, SOWAHB, SOWAHC, SOWAHD, SP100, SPAG9, SPAST, SPATA13, SPEG, SPON1, SPON2, SRC, SRL, SRMS, SRSF2, SRSF8, ST14, STAC, STAC2, STAC3, STARD9, STK11IP, STMN1, STMN2, STMN3, STMN4, STOM, STOML1, STOML3, STRADA, STRADB, STRAP, STT3A, STT3B, STXBP5, STXBP5L, SULF1, SVIL, SYNE1, SYNE2, SYNJ2, SYNPO2L, SYT1, SYT10, SYT11, SYT12, SYT13, SYT15, SYT17, SYT2, SYT3, SYT4, SYT5, SYT6, SYT7, SYT8, SYT9, SYTL2, SYTL4, SYTL5, TAB2, TAB3, TAGLN, TAGLN2, TAGLN3, TANC1, TANC2, TBP, TBPL1, TBPL2, TBR1, TBX1, TBX10, TBX15, TBX18, TBX2, TBX21, TBX22, TBX3, TBX4, TBX5, TBX6, TBXAS1, TCP1, TEC, TECTA, TEF, TEK, TEKT1, TEKT2, TEKT3, TEKT4, TEKT5, TENM1, TENM2, TENM3, TENM4, TES, TESK1, TESK2, TESMIN, TFAM, TGFB1, TGFB1I1, TGFB2, TGFB3, TGFBR1, THSD4, TIA1, TIAL1, TIE1, TIMM10, TLN1, TLN2, TLNRD1, TLR7, TLX2, TMC1, TMC2, TMC3, TMC5, TMEM138, TMPRSS11A, TMPRSS11B, TMPRSS11E, TMPRSS13, TMPRSS15, TMPRSS2, TMPRSS3, TMPRSS5, TMPRSS6, TMPRSS7, TMPRSS9, TMTC1, TMTC2, TMTC3, TMTC4, TMX1, TMX4, TNKS, TNPO3, TNR, TNRC18, TPCN1, TPM1, TPM2, TPM3, TPM4, TPO, TPSAB1, TPSB2, TPSD1, TPSG1, TRDMT1, TRHDE, TRHR, TRIM2, TRIM3, TRIM32, TRIM71, TRIP10, TRPC4, TSC22D1, TSC22D2, TSC22D3, TSC22D4, TSEN2, TSGA10, TSLIG3A, TSLIG3B, TSLIG3C, TSPAN1, TSPAN10, TSPAN11, TSPAN12, TSPAN14, TSPAN15, TSPAN16, TSPAN17, TSPAN18, TSPAN19, TSPAN2, TSPAN3, TSPAN33, TSPAN4, TSPAN5, TSPAN6, TSPAN7, TSPAN9, TSPOAP1, TSR1, TSSC4, TTBK1, TTC27, TTC36, TTL, TTLL1, TTLL2, TTLL4, TTLL5, TTLL9, TTN, TUBB, TUBB1, TUBB2A, TUBB2B, TUBB3, TUBB4A, TUBB4B, TUBB6, TUBB8, TUBB8B, TUFM, TXK, UBAP2, UBAP2L, UBE2K, UBE2O, UBE2Z, UBE3B, UBE4A, UBE4B, UGT1A1, UGT1A10, UGT1A3, UGT1A4, UGT1A5, UGT1A6, UGT1A7, UGT1A8, UGT1A9, UGT2A1, UGT2A2, UGT2A3, UGT2B10, UGT2B11, UGT2B15, UGT2B17, UGT2B28, UGT2B4, UGT2B7, UGT3A1, UGT3A2, UGT8, UNC13D, UNC79, UNC80, UPK1A, UPK1B, UTRN, VAMP1, VAMP2, VAMP3, VAMP4, VAMP8, VCAN, VIL1, VILL, VIPR1, VLDLR, VMA22, VPS51, VRK1, VRK2, VRK3, VSNL1, WNT1, WNT11, WNT16, WNT6, WNT8B, WWOX, WWP1, WWP2, YBX1, YBX2, YBX3, YES1, YY1, YY2, ZC2HC1A, ZC2HC1B, ZC3H13, ZC3H18, ZDHHC1, ZDHHC11, ZDHHC11B, ZDHHC13, ZDHHC17, ZDHHC22, ZFP42, ZFTRAF1, ZMIZ1, ZMIZ2, ZNF362, ZNF384, ZNF395, ZNF462, ZNF503, ZNF608, ZNF609, ZNF703, ZNF704, ZNF830, ZWILCH

Column: 12915_2025_2485_MOESM2_ESM.xlsx-F_Human_Orth_GWAS_Phenotypes-Human_Gene_Symbol
Genes (421): ABCC8, ABCC9, ABCG2, ADAMTS20, ADAMTS9, ADAMTSL4, ADCY2, ADRB1, ADRM1, AEBP2, AGA, AGAP1, AGXT, AKTIP, ANK2, ANK3, ANKFN1, ANKRD29, ANKRD44, ANO1, ANXA7, APBA2, ARFRP1, ARHGAP39, ARHGEF10, ARHGEF10L, ARHGEF16, ARHGEF3, ARID3A, ARSI, ASIC2, ASIC3, ASIC5, ASZ1, ATP1B1, ATP5PD, AXIN1, B3GLCT, BAG3, BAIAP2, BCL11B, BET1, BHLHE40, BMPER, BMPR1B, BMPR2, BRAF, BRD7, BRD8, BRSK1, BRSK2, BTBD18, BTF3, C1GALT1, CACNA1A, CACNB2, CADPS, CAMK2D, CAMSAP2, CARMIL1, CASP7, CCDC141, CCNT1, CCNT2, CD63, CD82, CDH1, CDK2AP1, CELF1, CEP135, CHAT, CHD3, CHD4, CHD5, CHI3L1, CHIT1, CHRNA3, CHRNA6, CLCN3, CMC1, CNTNAP2, COL15A1, COX7C, CP, CPA2, CRHR1, CRISPLD2, CRTC1, CSAD, CYB561, CYP24A1, CYP3A43, CYP3A5, CYP4V2, DAAM1, DBH, DCST2, DCTD, DEGS2, DERL2, DGKB, DLGAP5, DMD, DNAAF10, DNAH5, DPEP2, DPF1, DPM2, DPP10, DPP6, DSCAM, DTNB, DUT, DYRK4, EBF3, EEF1E1, EGFR, EGR1, ELMO1, EML1, EML2, EN1, ENKD1, ENPEP, EPC1, EPC2, ERBB4, EXT1, EYA2, FA2H, FADS1, FADS2, FADS3, FAM13A, FAM89A, FAM89B, FAR1, FBN1, FCHSD2, FGFR3, FIGNL1, FKBP14, FMN2, FNDC3A, FNIP1, FNIP2, FOSL1, FOXL1, FOXO3, FST, FURIN, FYN, FZD1, FZD10, FZD7, GABRB1, GABRB3, GALNT1, GALNT10, GALNTL6, GLB1, GLDC, GNA13, GOT2, GPC1, GPC6, GPR158, GRIA4, GRIK1, GRIK2, GRIK3, GRXCR1, GSK3B, GSPT1, GUCY1B1, HEPHL1, HES6, HIGD1A, HIVEP1, HIVEP2, HLF, HMX3, HOXA4, HOXB2, HOXB5, HOXB6, HOXC4, HOXC6, HOXD4, HPGDS, HPN, HPSE2, HS6ST1, HS6ST3, HTR2A, IGF2R, IMPA1, IMPA2, INHBA, INHBE, INPP5E, INSC, INTS12, IQSEC1, IRX6, JPH1, JPH2, JPH3, KCNA3, KCND2, KCNQ5, KDM5A, KIDINS220, KIF13A, KIRREL3, KLHL3, KMT2E, LAMC1, LBX1, LDB3, LHX2, LIPA, LIPC, LITAF, LPXN, LRP2, LRP6, LSAMP, MAN2A1, MAN2A2, MAN2B1, MAP4K5, MAPT, MARF1, MAX, MCF2L, MCM8, ME3, MINDY3, MMEL1, MOGAT2, MOXD1, MPO, MPV17L2, MRPL14, MSI2, MSRB3, MSX2, MTCL1, MTCL3, MTUS2, MYH7, MYO15A, MYO18A, MYO7B, NAA10, NAGA, NAPG, NAV2, NCOA1, NCOA2, NCOA3, NCS1, NF1, NKIRAS1, NKX2-4, NLGN1, NLGN3, NLGN4X, NMBR, NPFFR1, NPY1R, NR4A2, NRCAM, NT5C2, NTM, NUP153, OCA2, OPCML, OSR1, PABPC4, PAK1, PAPOLA, PCDH15, PDE1A, PDE4B, PDZD2, PFDN1, PHACTR2, PI15, PI16, PIEZO1, PIGC, PIK3AP1, PLA2G3, PLCXD2, PLEKHG5, PLEKHH1, POLA2, POLG, POU6F2, PPP1R11, PPP1R12B, PPP1R9A, PRICKLE2, PRKAG2, PRKCE, PRMT6, PRMT7, PRSS56, PSMA1, PTK2, PTPN11, PTPN2, PTPN6, PTPRD, PTPRG, PXDNL, R3HDML, RAP1GAP, RAP1GAP2, RAPGEF4, RBFOX1, RBFOX3, RBKS, RHBG, RIMBP2, RNF5, ROBO1, ROBO2, RUNX3, RYK, SALL1, SALL3, SALL4, SAMD5, SAMSN1, SANBR, SARM1, SCARB2, SCRIB, SCRT1, SCYL2, SDCCAG8, SDR16C5, SEMA3A, SEMA5A, SEMA5B, SERBP1, SERPINI1, SF3A2, SGPL1, SH2B1, SHOX2, SIM1, SLC22A11, SLC22A7, SLC25A10, SLC25A46, SLC38A11, SLCO1A2, SLCO2A1, SLCO3A1, SMARCA2, SMIM13, SNAP25, SNW1, SOCS5, SOD2, SPON2, SRL, SRSF2, STAC3, STRADA, STT3B, STXBP5, STXBP5L, SYNE1, SYT1, TAB2, TBP, TBX2, TBX3, TBX6, TBXAS1, TEF, TENM1, TENM2, TENM3, THSD4, TIA1, TIAL1, TMC3, TMPRSS6, TMTC2, TMX1, TNPO3, TPM1, TRDMT1, TRHR, TRIM71, TSC22D1, TSLIG3A, TSPAN33, TSPAN5, TSR1, TTC27, TTLL4, TTLL5, TTN, TUFM, UBE2K, UBE4B, UGT2B15, VRK1, ZC3H13, ZC3H18, ZFTRAF1, ZNF462, ZNF703, ZNF830
